Gene lists read by software from the paper's tables and supplementary files (Rummagene). Names were converted to human gene symbols, whatever the organism studied; row order is not kept.

Genes (1020): MOV10, HSPE1, SNU13, ADD1, METRNL, NT5E, RPE, NPR3, CASP3, PLA2G15, TFG, TOMM70, GREM1, ANGPTL4, FARSB, PPP1CC, COPS6, UBQLN2, TOM1, SFXN3, AKR1C3, SUGT1, LMAN1, CTNND1, ARL3, RTCA, STOML2, NCAPD2, LPXN, FOCAD, TIMP2, UBE2Z, TRHDE, CDV3, RPL23, DYNLRB1, IKBIP, GNG12, PDLIM2, RAP2B, ENG, PPM1G, SEC23B, TTYH3, DPP9, UBAP2L, GPS1, HSPA13, FNTA, MT1X, TRIP6, CBR3, COL16A1, EML2, ADAM10, MAP1A, NUP155, RRM1, CBX5, HMGN1, SSRP1, HMGA2, CD151, POFUT1, YTHDF1, PAFAH1B3, SLC1A4, RAB32, RCC2, PFDN4, PYCR3, DNAJB11, PSMA3, SLPI, PXN, GDF6, SGCE, IDUA, HMOX1, SNRPG, CAP2, VAT1L, MCTS1, CNPY2, ZPR1, HUWE1, TSNAX, PAPSS1, SARNP, NDUFB10, SLC35B2, CSNK2B, HMGB3, CRIP2, DCUN1D1, PAWR, TARDBP, RPL14, HGS, LSM6, CHORDC1, RIF1, TMSB4X, TSPAN14, SLC44A1, CTHRC1, STT3A, ECPAS, PTPRD, HNRNPD, RASA1, MRTO4, SF3A1, SEC24A, SNRPD2, ULBP2, VDAC1, GFRA1, IGSF8, HNRNPH3, ERLIN2, RAB35, HAPLN1, PPP6C, SULF1, NUCKS1, SRP54, BPIFA1, UFD1, PYCR2, CAPRIN1, HDAC2, NTMT1, CCL7, SF3B6, COPE, MYBBP1A, PSMD14, MDK, NCLN, SLC25A24, ARL6IP5, NBL1, GLB1, GLA, NSFL1C, GYG1, RRP9, GNAS, VPS28, AMIGO2, SSR4, RPL29, EXOSC6, FIGNL1, AP1G1, CRLF1, SNRPA, STT3B, RPS8, RPL13A, CPOX, B3GAT3, SCARF2, ESYT2, TFPI2, TOP1, RPL27A, CAD, G3BP2, PVR, SLC25A6, QPCTL, PHF5A, ADI1, NNMT, ACYP1, ARPC5L, LSAMP, SCP2, MMP19, CPXM2, EIF3J, RPL38, SET, PCDHGC3, RPS4Y1, XPO5, BOLA2, ERGIC1, ERAP2, CHMP4A, DLAT, PTRHD1, ANGPT1, ADAMTS7, METAP2, SAE1, HEBP2, MACF1, SCARB2, APPL1, STX12, KYAT3, BABAM2, DDX19A, ATP6V1G1, EIF4A3, SCRN1, NONO, RPL36A, DSG2, FAM20A, MFAP2, MEMO1, DENR, NRG1, PRNP, LIF, HNRNPUL1, GOLPH3, MEGF6, PLCB4, RO60, POGLUT2, NAA50, EHD2, PDGFD, IARS2, AP3D1, ADGRL2, IDE, MTDH, TMED7, CLTA, SRP19, PDLIM3, TTLL12, TRNT1, TMED2, RBBP7, SNRPA1, NT5DC1, QPRT, PSPH, WDR77, GCNT1, TPST1, PRPSAP2, C1QTNF5, RBM8A, RPS23, PDHB, DYNC1LI1, MCM4, MBNL1, SEPHS1, DPM1, NTM, CYB5R2, RPS25, RAB21, HDDC2, RPS28, MSRB3, THY1, ALDH1A3, IGFBP6, ACTR1B, PSMD4, COL15A1, MOGS, PITRM1, STC2, SLC7A5, MOB4, SEC24C, SEC23IP, STAM, MATR3, CHPF, PITPNA, HYI, MFAP4, LTA4H, NCDN, GASK1B, HNRNPK, BTF3L4, CHMP3, ARHGEF2, ADAM17, SDF2, FLOT1, DYNC1LI2, ITIH5, DDX50, SERPINI1, MT-CO2, BCAP31, ECE1, LIPA, CRIP1, RGMB, EIF2B3, DAZAP1, LSM14A, RCN2, WLS, SEC63, ADSS2, PFKL, SNX6, COL5A3, IPO11, ECI1, NT5DC2, RPL12, NRBP1, RIC8A, PPIC, SMS, GRPEL1, EIF1, CYC1, NUP37, SERPINB2, FGF2, CKB, RPL10, PDGFRB, LHPP, PSME2, PSMD7, ADD3, PNPO, YBX3, EMC2, COPS7B, SPMAP2L, UAP1, GMPR2, ALDH9A1, PWP1, MGP, SNRPF, LRPPRC, COMMD9, UXS1, WNT5A, HAT1, CHCHD3, CXCL12, CHST3, ESM1, GAA, SRSF1, RPS15A, TRAM1, PSMF1, PRSS23, HDGF, NCSTN, COL18A1, SF3B2, UNC45A, RAB18, SMU1, SHPK, HNRNPF, TAF15, AGPS, ELOC, MAP1LC3B, PCK2, CTSC, NIPSNAP3A, SEPTIN8, CFL2, NIPSNAP1, TMA7, SMC3, DCTN4, ADPRS, SIRPA, EWSR1, SRA1, LANCL1, NCAM2, MAP4K4, SEC13, LYPLAL1, NT5C2, ETFA, UFM1, OS9, CASK, NNT, TBCD, AIDA, RNASE4, PLXNB2, DNAJC7, IL1RAP, GOLGA3, SMOC1, ADSL, DAG1, PDS5A, SEC61B, DCPH1, ST6GALNAC5, GMPS, PSME3, VBP1, CD59, MAN2B2, CRABP2, CNOT12, NAE1, H2AZ2, CSF3, CTNNB1, MAMDC2, MGAT2, RTN4, PPP1R12A, NMT1, NME3, GSTM3, SRP9, GGH, ATL3, QPCT, PFDN5, HTRA1, NRCAM, CANT1, SUB1, HNRNPA0, ACY1, SRPRB, IGFBP4, SUMO1, VPS45, ANP32E, TMPO, CACNA2D1, SPAG9, SORBS3, LTBP4, TNFRSF12A, PPIH, NOP2, ADAM19, RPLP1, TSG101, ALDH16A1, GSDME, NUMA1, GCLM, KANK2, NUTF2, STXBP1, GYS1, PEPD, FAS, SLC25A11, SNRPE, KAT6A, SNRNP200, RPS27L, SKP1, NUDC, TRIM33, MCM2, GRN, OAF, PTMS, PAK2, UPF1, EIF5, QSOX2, DNAJA2, FARSA, SOD2, PAPSS2, ERH, CCL2, APLP2, TOR1B, FKBP11, RPN2, SAFB, PTER, AXL, CLPTM1L, IDH3A, LXN, RPS21, ABHD10, LRRC47, CSNK2A1, RPS27, SELENOM, HINT1, MOCS2, EDF1, NXN, GALNT1, RMDN1, TMX1, RAB5A, PRPF19, HNRNPH1, FUS, PSMB10, FAH, SRPX2, EIF2B1, PTPRK, ABI1, ARPC1A, PCNP, FAHD2A, ATP6V1H, VARS1, MCM6, NIBAN1, DNAJC13, POFUT4, GNA11, ANP32B, SFRP1, RFTN1, HSD17B10, TATDN1, ECHS1, SRSF7, KHDRBS1, PDGFRA, CD81, SMC1A, HNRNPDL, ABHD11, BPIFB1, CD248, PRMT5, DUT, CYBRD1, PDAP1, TNFAIP6, GCN1, LOX, TJP1, CD63, NPEPL1, MCM3, SEC24D, LMAN2, ANKFY1, C1QBP, DCBLD1, TRIM25, MLEC, P3H3, DDT, BASP1, IDH2, MME, SORBS2, FHL3, PAIP1, ACOT1, FAM114A1, PCOLCE2, EXTL2, GORASP2, ECHDC1, SULF2, NPTX1, COMT, HDDC3, NT5C, JPT1, AHCYL1, FAM50A, VTA1, H6PD, QDPR, SIAE, RPL36, TMEM132A, FGF7, DPT, PARP4, VPS29, ATP5PB, RCN3, VAMP3, AIMP1, PHPT1, PAMR1, PML, VEGFC, PTN, ISG15, PARP1, DDX6, PDGFRL, SH3BGRL, TOR1A, GLUL, SLC3A2, SRSF3, BCHE, DNAJC8, BROX, HSPBP1, FLOT2, VDAC3, ATP2B4, RPS12, SLC25A1, EFNB2, HSD17B12, AASDHPPT, NCEH1, PCDHGA11, RPS17, SNRPD1, MEST, LRRC17, GNAI3, ATP5PO, ADK, EDIL3, PFDN1, FAM3C, CTSL, SZRD1, B4GALT1, IMPDH1, HMGA1, PMPCA, TUBB2A, ENAH, HMGN2, DNAJC5, SIGMAR1, CRTAP, DAD1, ISYNA1, ATP6V1D, TBCB, OXCT1, NIT2, ACAA2, S100A10, PBDC1, EIF3G, SSB, SURF4, UBE2R2, BTF3, FAT1, CHST14, NPTN, ACBD3, PYCARD, TOR1AIP1, LSS, THRAP3, DERA, SMCHD1, GATD3, ELMO2, ASNS, KPNA3, HNRNPA3, CCN5, TRMT112, NAA15, CBX1, EIF4E, GLG1, EBP, PLCD1, AKR1A1, PPP1R14B, TSPAN9, CEP170, ANOS1, RPS19, ANG, RPL24, TRIM28, RPL11, EIF5B, ADPGK, BPNT1, MTCH2, RPS14, RPL18, RABGGTA, BTD, RPL7A, SF1, GATD1, NUP93, PHB2, RPL18A, ATP2A2, KPNA1, FXR1, EIF3E, SLC1A5, FSTL3, CUL2, SORD, GM2A, OGDH, CNPY3, FARP1, NEU1, LIN7C, SRM, PPIF, SCUBE3, NAXE, HLA-A, IL6, RPS5, DKK1, TIPRL, HIBCH, AIMP2, CSF1, GNPNAT1, TOP2B, NDRG1, CTBS, NDUFA8, IGF2R, AXIN1, UBA6, NUDT9, PPIL1, NID2, CRIM1, SNTB2, DNAJC10, PTGR1, REXO2, NRXN3, CNN1, COPZ2, EIF3F, PUF60, PREPL, BAG2, NHP2, PURA, RBM3, RPS13, ALDOC, PTPRS, USP9X, CCBE1, PSME4, SLC44A2, DTYMK, PCDH10, SFRP4, SMYD5, PHB1, THUMPD1, FAM20C, JAG1, SF3A3, RPL9, LNPEP, PDLIM4, TWSG1, PDCD1LG2, SLC25A5, NES, DPP3, KCTD12, EIF4G2, ACADM, NCBP1, DDX42, NLN, ARHGAP18, DNASE2, PICALM, ABCF1, GDF15, RPS29, CHP1, RPL35, NOP58, YBX1, CAMK2D, ACAT1, LDLR, TRAP1, LYPLA2, TBCE, TNPO3, MIX23, LRRFIP1, MYO1D, PSMC1, GUK1, PDCD5, TXNDC17, CTSK, ITPA, EIF2B2, DCBLD2, IPO9, CBX3, EIF2B5, CAST, PCBP2, SRSF2, ITM2B, NSF, GMPPA, ATP2B1, RPS2, AKR1C1, MANBA, CLPTM1, COX5B, SFXN1, PIN4, RPL31, HNRNPUL2, LRP11, SSBP1, CTH, PPA2, CDK5RAP3, HADHA, SNRPD3, MTREX, VPS26B, OLFML2B, MAN2B1, TUBG2, RNASET2, CSDE1, SVEP1, CARHSP1, SUMF2, PUDP, SNRPB2, MOXD1, OGN, IDI1, AKT1, CTBP2, SEPTIN9, NCKAP1, TXNDC12, ETFB, RRAS2, TSLIG3A, FBLN5, KIFBP, HMOX2, NCS1, PITHD1, SBDS, TSKU, G3BP1, ATOX1, SRSF9, OVCA2, STK39, DNPH1, TRA2B, CS, MBOAT7, REEP5, GOPC, ATP6V1E1, UBE2K, LSM1, CHST11, PURB, NCAPG, EHD4, DKC1, PRKAG1, NAP1L4, CDH6, GPX8, IGF2BP1, NACA, PPIL3, LRRC15, SPTLC2, PCBD1, NDNF, ADAMTS2, DRG1, SLC2A1, LSM8, MRI1, UBR4, GREM2, HSPB6, COPS7A, AHSA1, PPA1, CZIB, PLIN3, STC1, NUDCD1, FTL, NECTIN2, TCEA1, ARL1, RECK, GMPPB, HADH, CTSZ, RPS24, PRRC1, AIP, CLSTN3, SUCLG1, SSC5D, DDAH2, FKBP3, STMN1, PREP, EIF4H, FTO, SPON2, TRAPPC3, PLCB3, PEA15, CNP, VDAC2, CNBP, AMPD2, SPCS2, HADHB, SRP68, LARP1, POR, CSTB, L3HYPDH, CCDC158, RPL21, CRYZ, SNRPB, WASHC4, GOLIM4, GSTT2B, TAX1BP3, SH3GL1, FEN1, FGD1, FAHD1, AAMP, PMVK, UQCRC2, POFUT2, HMGB1, PYM1, BDH2, BCAT1, PSMD10, CUL3, CPT1A, NADSYN1, PGP, SSR1, TCEAL3, RPL34, RPL17, TMEM43, FADS2, FKBP2, FBLN2, SLC7A1, U2AF2, FBL, SPCS3, FTH1, SLC25A3, SDHA, UBE2I, FMOD, ALDH1A1, ATP6AP1, PSMD5, PYCR1, SRPRA, HNRNPM, AP2S1, TUBB8, PROCR, ELN, PCDHGA12, BKGD, NOTCH3, MSH2, TIAL1, TINAGL1, SELENBP1, RTN3, NFASC, IAH1
Column: 41536_2019_70_MOESM3_ESM.xlsx-all_proteins-Unnamed_3
Caption: detected within the hPL leftover control were excluded from further analysis. A total of **1**  Supplementary Protein List L1

Paper: PMC6467904
